Paper: PMC10272849
Gene lists read by software from the paper's tables and supplementary files (Rummagene). Names were converted to human gene symbols, whatever the organism studied; row order is not kept.

Column: fonc-13-1152681.pdf-4-id; fonc-13-1152681.nxml--id
Caption: both GLS and CDKN2A were closely related with the survival of COAD patients ( **Table 1**)  Multivariate Cox regression analyses of CRGs in COAD patientsCDKN2AGLSLIASPDHBDLDPDHA1FDX1DLATLIPT1MTF1
Genes (10): CDKN2A, PDHA1, DLD, DLAT, MTF1, LIAS, FDX1, PDHB, GLS, LIPT1

Column: Table_1.xlsx-Table_S2-Table_S2_The_primer_sequences_for_qRT-PCR
Caption: 827 COAD samples. The detailed clinicopathological data of these COAD patients was presented in **Table S1**  Click here for additional data file
Genes (7): TNNT1, CAB39L, HOXC6, ASRGL1, GLS, NOX1, PLA2G12B

Column: Table_1.xlsx-Table_S3-Table_S3_Spearman_correlation_analyses_of_CRGs
Caption: 827 COAD samples. The detailed clinicopathological data of these COAD patients was presented in **Table S1**  Click here for additional data file
Genes (7): PDHA1, DLD, DLAT, LIAS, LIPT1, FDX1, PDHB

Column: Table_1.xlsx-Table_S3-Unnamed_1
Caption: 827 COAD samples. The detailed clinicopathological data of these COAD patients was presented in **Table S1**  Click here for additional data file
Genes (9): PDHB, CDKN2A, LIAS, DLAT, PDHA1, MTF1, LIPT1, DLD, GLS

Column: Table_1.xlsx-Table_S10-Table_S10_Differentially_expressed_genes_derived_from_different_molecular_subtypes
Caption: 827 COAD samples. The detailed clinicopathological data of these COAD patients was presented in **Table S1**  Click here for additional data file
Genes (112): IGFBP2, PLA2G12B, LCN2, DMBT1, FAM217B, PDZK1IP1, SLITRK6, REG1A, MUC2, PLA2G4A, MUC5B, TCN1, SDR16C5, LGR5, TFF2, CFD, VNN1, MLPH, SPDEF, CTTNBP2, ST6GAL1, FCGBP, KRT23, SLC26A3, QPRT, ACE2, KLK11, SLC26A2, ITLN1, SCML1, ZBTB10, AREG, HEPACAM2, FMR1, GABRP, NEDD4, CLCA1, SYTL1, EPDR1, AGR2, PLCB4, PLLP, SATB2, HYAL1, MSLN, FAM3B, CRIP1, MACC1, GNG4, GSPT2, ASRGL1, TINAG, C19orf33, EREG, UGT2A3, CLDN1, AGR3, PROX1, DUSP4, RARRES1, BEX2, CEL, CYP4F2, FREM2, STX16, CPS1, REG1B, REEP1, CYP4F3, ATOH1, ACSL6, CTSE, HSPH1, MEP1A, ABAT, TFF1, SPINK4, CREB3L1, PPP1R14C, CAB39L, MPP1, RAB26, MAP7D2, REG4, NEK3, PIGR, MOSPD1, ST6GALNAC1, AQP3, PLA2G2A, MUC1, MUC4, RAMP1, CA9, PCMTD2, ENPP3, VAV3, CLIC3, CDC42EP5, DUOXA2, GCNT3, MT1E, NOX1, REG3A, LRRC19, GLS, CLDN18, RETNLB, MUC5AC, LYZ, CFTR, CYP2B6

Column: Table_1.xlsx-Table_S10-Unnamed_8
Caption: 827 COAD samples. The detailed clinicopathological data of these COAD patients was presented in **Table S1**  Click here for additional data file
Genes (89): TNNT1, CDKN2A, GPR160, PLCB4, SDR16C5, COMP, CD24, ZIC2, HOXC6, HMGCS2, FSCN1, REG1A, RAMP1, GRM8, GSPT2, CFD, OXGR1, CEACAM7, LRP4, TACSTD2, FABP1, MUC12, LEFTY1, DSG3, PRSS2, PTPRD, OLFM4, SULT1B1, GJB5, MYRIP, TCN1, GPR15LG, TFCP2L1, ACSL6, VAV3, MUC17, NXPE1, PNLIPRP2, SERPINB5, PLA2G4A, MSLN, TFF2, CTSE, ACE2, CLCA4, OSR2, GCNT3, PLAGL1, SLC26A2, FOXD1, DUSP4, ENPP3, LRRC31, PPP1R14C, LRRC19, CDHR1, DKK4, CEL, UGT2A3, CLCA1, NXPE4, SPAG1, PBLD, ADH1C, CLIC3, TINAG, MAP7D2, PARM1, LEMD1, CFTR, MEP1A, EREG, KLK10, NOX1, PLLP, TRNP1, BAMBI, ISX, SFTA2, DKK1, CRABP2, KLK6, REG4, SATB2, BEX2, UGT2B17, SLC26A3, TM4SF4, BST2

Column: Table_1.xlsx-Table_S10-Unnamed_16
Caption: 827 COAD samples. The detailed clinicopathological data of these COAD patients was presented in **Table S1**  Click here for additional data file
Genes (49): KRT23, MUC5B, CYP4F3, MUC2, NXPE4, DSG3, FGF19, SLITRK6, RETNLB, ITLN1, AGR3, DMBT1, REG4, S100A2, PPBP, HEPACAM2, L1TD1, PIGR, SFRP2, ADH1C, FCGBP, MMP7, CEACAM7, ATOH1, DUOX2, ST6GALNAC1, PLA2G2A, LEFTY1, FFAR4, MTTP, CLCA1, COL10A1, OLFM4, KLK6, CAPN9, GPR15LG, COMP, NXPE1, SPP1, SELENBP1, MRAP2, FAM3D, UGT2B17, MUC1, CDKN2A, SPINK4, NR3C2, SFTA2, AMIGO2

Column: Table_1.xlsx-Table_S11-Table_S11_The_list_of_DEGs_after_combination
Caption: 827 COAD samples. The detailed clinicopathological data of these COAD patients was presented in **Table S1**  Click here for additional data file
Genes (183): CYP4F2, BEX2, CA9, TFCP2L1, UGT2A3, MYRIP, CRABP2, CTSE, COL10A1, GPR160, FCGBP, CLDN18, DKK1, REG1B, SLC26A2, REG1A, GPR15LG, ATOH1, FAM217B, TFF1, PLA2G2A, PLA2G12B, HSPH1, TACSTD2, RARRES1, PDZK1IP1, ACSL6, FSCN1, NOX1, CTTNBP2, CRIP1, SYTL1, GJB5, NXPE1, LCN2, MOSPD1, GSPT2, ITLN1, NEDD4, MUC1, MLPH, HEPACAM2, HOXC6, PROX1, DUOXA2, KLK6, CYP2B6, CLIC3, ZBTB10, GRM8, EPDR1, GNG4, CAPN9, UGT2B17, ST6GAL1, DKK4, FREM2, ENPP3, MSLN, NR3C2, SPP1, RAB26, RETNLB, CPS1, MUC17, CEL, DUSP4, HYAL1, RAMP1, FFAR4, ACE2, PLLP, CEACAM7, MACC1, KLK10, FMR1, DUOX2, ABAT, SERPINB5, CLCA4, MEP1A, LRRC31, SULT1B1, AGR3, NEK3, MTTP, TFF2, SPAG1, AQP3, BST2, PLCB4, ASRGL1, CFD, MT1E, OXGR1, MMP7, MUC4, SLC26A3, KRT23, PARM1, CDHR1, STX16, CAB39L, SLITRK6, BAMBI, TNNT1, SATB2, FGF19, PBLD, HMGCS2, PPP1R14C, AMIGO2, SPINK4, SFTA2, CD24, TRNP1, ST6GALNAC1, LRP4, SPDEF, REG3A, MUC5B, QPRT, PTPRD, C19orf33, SFRP2, OLFM4, PLAGL1, CREB3L1, CLCA1, REG4, KLK11, AREG, DSG3, ADH1C, MPP1, PPBP, S100A2, MUC5AC, CYP4F3, GCNT3, VNN1, REEP1, LEMD1, MRAP2, MUC12, PLA2G4A, SDR16C5, TM4SF4, VAV3, MAP7D2, PCMTD2, LEFTY1, FAM3D, LYZ, AGR2, DMBT1, TCN1, PRSS2, SELENBP1, EREG, LRRC19, FOXD1, MUC2, COMP, SCML1, ZIC2, PNLIPRP2, ISX, L1TD1, OSR2, IGFBP2, GLS, CDKN2A, CFTR, FAM3B, TINAG, LGR5, PIGR, GABRP, NXPE4, FABP1, CDC42EP5, CLDN1

Column: Table_1.xlsx-Table_S13-Table_S13_The_list_of_prognosis_related_DEGs
Caption: 827 COAD samples. The detailed clinicopathological data of these COAD patients was presented in **Table S1**  Click here for additional data file
Genes (85): SFRP2, MOSPD1, SLC26A3, S100A2, ITLN1, CEACAM7, MUC5B, ST6GALNAC1, TM4SF4, CDHR1, PARM1, SFTA2, FOXD1, MUC12, GJB5, TNNT1, NOX1, CFTR, PBLD, FABP1, RAMP1, KLK6, SULT1B1, ATOH1, SELENBP1, PDZK1IP1, SPINK4, BAMBI, MYRIP, LEMD1, AMIGO2, PPP1R14C, PLCB4, LRRC31, VAV3, PNLIPRP2, RETNLB, COL10A1, HEPACAM2, CLCA1, SPP1, FGF19, TRNP1, CTTNBP2, ASRGL1, OLFM4, DUOXA2, GPR15LG, PLA2G12B, DKK1, FAM3D, NXPE1, COMP, MSLN, LRRC19, FSCN1, TINAG, GLS, FCGBP, CRABP2, PTPRD, PIGR, CD24, NR3C2, CAB39L, NXPE4, ADH1C, LEFTY1, L1TD1, ISX, KLK11, HOXC6, CDKN2A, HMGCS2, SERPINB5, MUC2, CAPN9, UGT2A3, KLK10, GRM8, LCN2, SATB2, GPR160, CDC42EP5, PLA2G2A
